Paper: PMC6383742
Source: Rummagene, which extracts columns of genes from supplementary tables. Genes are given as human symbols even where the study used another organism, and not in the table's order.

Column: EVA-12-610.nxml--Breed; EVA-12-610-s002.xlsx-Table_S9-Table_S8_Pairwise_candidate_introgression_sharing
Caption: has thus been tentatively utilized to detect introgression both in animals (Bosse et al., **2**)  Statistics of the candidate introgression regions from WPRBFHYJHKDLSQYSKSQWCZJ
Genes (6): AR CFB DKK1 HJV KDM5D LIAS
